Paper: PMC7808937
Source: Rummagene, which extracts columns of genes from supplementary tables. Genes are given as human symbols even where the study used another organism, and not in the table's order.

Column: 41388_2020_1530_MOESM1_ESM.xlsx-Raw_Data-Unnamed_1
Caption: acinar structures by NME cells can be restored by addition of the EGFR inhibitor AG**1**  Supplemental Table 1
Genes (768): CD44, SOX9, EGF, NME4, SH2D3A, LEFTY1, FOXO4, PTPRB, ACVR1C, ACTG2, QKI, NME1, FBLN1, VIT, TGFB2, TWIST2, CCL11, FGFR4, ID4, ENO1, MGP, PDCD10, FHL1, CLEC2B, EIF2B4, HRAS, MS4A6A, ERBB2, TNFRSF12A, GZMK, PLXND1, PRELP, ADD1, VWA1, LAMB3, LAMC1, ZFPM2, TJP3, GJA5, TMC6, COL4A6, COL4A1, ANG, TNXB, GALNT7, ARAP2, MYO1D, CDH11, CBLC, TIMP1, AP1M2, PPP3R1, MAP3K7, MYCL, VEGFA, CXCL11, CMA1, TPM2, DSC2, ITGAM, SP1, PLA2G10, DLG1, NOS3, ITGB1BP1, SLC35A3, PDCL3, TCF3, SCG2, AMMECR1L, ITGB6, DNAJC14, NODAL, GDF15, HIPK2, EIF2AK3, PALM2AKAP2, TMUB2, P3H2, LDHA, DENND5A, STAB2, EPCAM, EPN3, MEOX2, SLC2A1, COL6A3, SLC12A6, PIK3CG, C3AR1, F3, CTNNB1, ISLR, NDNF, MAF, LY96, ZFYVE16, LOXL2, TSHR, CAV1, WNT5A, DLL4, AQP1, ZEB1, TMEM100, CHRDL1, MMP12, CASP8, EMILIN1, FGFR3, CLDN4, PLS1, HAS1, GATA4, ECSCR, SKP1, SMURF1, SRF, NDP, MRPS5, BGN, FLT4, PFKFB1, TCF4, GDF5, NUBP1, FGF9, ERBIN, TCF20, PTK6, ITM2A, HSPB1, ADGRA2, LGALS1, SPOCK3, SMAD2, CC2D1B, SERPINH1, ITGB8, GDF6, THBS4, IL13RA2, FBLN5, TNFRSF1A, S100A14, DDR2, TIMP4, GPATCH3, CD24, KCNJ8, CGN, ACHE, MMP13, ITGA11, NF2, SOX2, SF3A3, CEP170, CCR3, RAF1, PNPLA6, GPX1, PFKFB4, BMP5, FRAS1, NRXN3, CRIP2, KLK3, ITGB3, ASPN, SPDEF, ECM1, PTGS2, FGFR1, RBPJ, HDAC3, MMRN2, ARHGAP32, FREM2, JAM2, KDM1A, SET, PDGFC, RAMP1, BNC2, MMP1, EPS8L1, HDHD3, RBL1, SERPINE1, CHI3L1, AREG, EDN1, RAC2, CXADR, NR4A3, VCAN, ABI3BP, MYLK, PLAU, CAVIN1, SMAD3, VHL, COL6A1, ADAP1, TWIST1, ENO2, PTX3, CNOT10, SRGN, KRAS, F11R, CEP295, SLPI, MAPK1, CTSG, RPS6KB1, FUT3, NR4A1, IGF1, MAPK3, CTSL, HOXA7, CXCL17, SAP130, ADAM8, APOD, VAMP8, CLDN7, ACVR1, RTN4, CEACAM5, B3GNT3, ELOC, PTPRM, ZNF143, VCAM1, UBA52, STAB1, PLA2G2D, ANGPTL4, PLEKHO1, SLIT2, PRR15L, ANGPTL2, COL6A2, MTBP, MGAT5, PDGFA, CCDC80, CAMK2A, COL7A1, ALDOA, C1S, CTSH, FST, ITGA8, ITGB4, COL5A1, BMPR1B, CXCL8, ERCC3, VEGFD, AEBP1, KRT14, SAMSN1, PECAM1, CDC42, NUCLEOLIN, MAP2K1, LHFPL6, MMP17, CSF2RB, ITGB1, FLT1, IL15, PRKCG, CCBE1, AGRN, PPL, PIK3CD, CALCRL, SCNN1A, IRF6, PMP22, CYB561, TRIM39, EPHA1, SNAI1, SERPING1, LAMA5, HMOX1, TBXA2R, DCC, RPS27A, NTRK1, SEMA3E, CRISPLD2, PDGFRB, RORB, RBX1, ADAM15, MTMR14, CFP, SDC4, ILK, IL1A, NOS2, BMP4, PPP2CB, SACS, NCAM1, FREM1, EIF4EBP1, PDPN, ATP5IF1, BRMS1, PTPRC, CXCR4, HOXB3, CX3CL1, TNFSF13, P3H1, TP53, CHD4, WARS1, KISS1, PLAUR, MS4A4A, PRSS8, SHB, GIMAP4, STAT1, PLXNC1, CD46, AGT, NRP1, MISP, PPP2R1A, TNFSF12, FERMT2, MYC, LOX, PRF1, ID2, MTOR, PLA2G2A, BMPER, ELK3, MPDZ, ECM2, PXDN, AKT3, PYCARD, WIPF1, BMPR2, CLEC3B, TNN, ROCK1, LAMC2, SPINT1, SNAI3, TNF, PCOLCE, VEGFB, HSP90B1, MUC1, SMAD1, CXCR2, PEBP4, IL33R, ESRP1, ITGA3, HDAC5, CAMK2D, CNN1, ARHGDIB, ANGPT1, TIE1, KRT19, FGL2, CLU, MCAM, SULF1, MET, EGLN2, TIMP2, ADAMTS8, TNFSF10, PITX2, TACSTD2, BMP7, SFRP1, ADAM28, FSTL1, CTSK, HLA-DPB1, CST7, OCLN, USP39, CRIPTO, PIK3R1, IL11, HSD17B12, RGCC, ITGA9, GTF2I, ALB, TGFB1, ROCK2, BCAS1, GPI, SSTR2, TJP2, ID1, PLCG1, CXCL10, VEGFC, CIB1, VASH1, DENR, SMURF2, MED1, COL5A2, CDS1, CAMK2B, KDR, AGK, EVPL, IL1B, ZFYVE9, ERBB3, POPDC3, ENO3, CDKN1A, FBN2, SPP1, PTEN, SLC44A4, AKT2, DESI1, OAS1, S100A7, HIF1A, CXCL13, PIK3R5, UTS2, BMPR1A, SERPINA1, EREG, FASLG, RUNX1, HK2, CCL7, CLIC4, SH2B3, FN1, ITGB7, KRIT1, ADGRB1, SYK, CCL5, IL10RA, SPINK5, PDK1, MMP14, SFRP2, JAG1, ITGA2, SELE, APOE, AAMP, CUL1, PKNOX1, TBX1, VWA2, TAL1, CCL21, PRPF38A, TNC, DPYSL3, EIF4E2, NAA15, CEACAM1, LRG1, MYO5C, PKM, ZEB2, CHAD, CXCR3, SORD, COL18A1, BTG1, GRHL2, DICER1, TFDP1, LAD1, PTGDS, SETD2, CDC50B, AKAP12, JUN, IBSP, THY1, EGLN3, SLC37A1, FLI1, TEK, TFPI2, CADM1, VAV2, TPSD1, SPARC, CDH2, EGFL7, TBX4, CLDN3, MRC1, HGF, EDC3, CDK14, THBS1, SMAD9, LUM, GREM1, COMP, ITGA1, CHRNA7, POSTN, MTDH, AGR2, FGFR2, PPFIBP2, AGGF1, MTA1, COL4A2, EGFR, DCN, ACVRL1, KRT7, VEZF1, PKN1, CYP1B1, HIPK1, SH3YL1, OGN, MT3, NDRG1, ADAM17, HK3, FXYD6, PPP1R16B, ISL1, IL1RN, EP300, EMP3, HUNK, PLCG2, NPR1, IGFBP4, HAPLN1, SERPINF1, SOX17, BICC1, TPSB2, PGK1, HOXB13, RB1, ADAMTS1, DPT, TF, VSIG4, LAMA1, APC, ADRA2B, PIK3CA, ERMP1, CYBB, WNT5B, EMILIN3, PTK2, VAV3, CDKN2A, ADAM9, CKMT1A, NF1, FGF2, SYNE1, CD82, ICAM1, DAG1, PRSS22, PIK3R2, CD2AP, IFNG, EPHB1, MAP2K4, SPARCL1, RPS6KB2, INHBA, MYH11, INHBE, ELF3, DDX50, TNMD, MAPKAPK3, STAT3, NID2, SV2B, RRAS, SRC, MMP9, APOH, PLXDC1, PLA2G3, SPHK2, ADAMTS12, WWTR1, EPHA2, ADGRG1, LAMA4, SIRT1, C3, ELOB, TGFBR2, PTK2B, MMP10, SNRPF, TYMP, THBS2, LLGL2, NOL7, RAMP2, TXNIP, FOXC2, KRT1, FMOD, COL3A1, VIM, FBP1, SRPX2, FAP, JAM3, CEACAM6, EMCN, SNAI2, AKT1, RAC1, RELN, BAD, TMPRSS6, LIFR, ENPP2, NAP1L3, ITGA7, SOD1, DHX16, IL18, CALD1, EPHB3, TOM1L1, ANPEP, LTBP4, ZNF346, CSPG4, CD34, TMPRSS4, COG7, NRXN1, HOXA5, AHNAK, TSPAN1, TLR4, CAMP, RBL2, CHP1, RHOA, CREBBP, FBN1, SERINC5, SRPK2, IGFBP7, AMH, GSN, RORA, GIMAP6, PTGIS, SMAD5, PIK3R6, ST14, HSPG2, NRCAM, VPS13A, RNH1, ROBO4, NFATC2, MMP3, ZKSCAN5, CDH13, ADM2, CHP2, NOX5, JCAD, IL6, OVOL2, TLK2, NFAT5, CNOT4, RBM47, SMAD4, HKDC1, FAM174B, PRKCZ, LAMA3, PRKCB, NFKB1, PTTG1, MAP2K2, CDH1, ENPEP, PROK2, NRP2, MFAP4, ITGB2, FCF1, NOTCH1, SMC3, NR3C1, ALOX5, ZCCHC24, ITGA5, MMP24, TMPRSS2, GLYR1, TNS1, ZC3H12A, MED23, DLC1, DST, MMP2, EPHB4, S1PR1, SMOC1, EPAS1, TGFBI, ZC3H14, PROM1, CCR2, CD36, OLFML2B, COL1A2, CXCL12, RUNX1T1, CCL8, CLDN1, ITGA6, CTNND1, BAG2, CD163, ADGRB3, COL1A1, ETV4, HPSE, ANGPT2, EVI2A, RAB25, HEG1, FGF18
